Paper: PMC10099168
Source: Rummagene, which extracts columns of genes from supplementary tables. Genes are given as human symbols even where the study used another organism, and not in the table's order.

Column: CGE-103-330-s002.docx-1-Gene_name
Caption: disease spectrum which can be accompanied by retinal, neurological, skeletal, and developmental abnormalities (Table **S1**)  Appendix S1 Supporting Information  Click here for additional data file
Genes (41): CCDC39, CCDC40, CCNO, CFAP298, CFAP300, DNAAF1, DNAAF11, DNAAF19, DNAAF2, DNAAF3, DNAAF4, DNAAF5, DNAAF6, DNAH1, DNAH11, DNAH5, DNAH9, DNAI1, DNAI2, DNAJB13, DNAL1, DRC1, DRC2, DRC4, FOXJ1, GAS2L2, HYDIN, LRRC56, MCIDAS, NEK10, NME8, ODAD1, ODAD2, ODAD3, ODAD4, RSPH1, RSPH3, RSPH4A, RSPH9, SPAG1, ZMYND10

Column: CGE-103-330-s002.docx-1-Ensembl_ID
Caption: disease spectrum which can be accompanied by retinal, neurological, skeletal, and developmental abnormalities (Table **S1**)  Appendix S1 Supporting Information  Click here for additional data file
Genes (41): CCDC40, CCNO, CFAP298-TCP10L, CFAP300, DNAAF1, DNAAF11, DNAAF19, DNAAF2, DNAAF3, DNAAF4, DNAAF5, DNAAF6, DNAH1, DNAH11, DNAH5, DNAH9, DNAI1, DNAI2, DNAJB13, DNAL1, DRC1, DRC2, DRC4, FOXJ1, GAS2L2, HYDIN, LRRC56, MCIDAS, NEK10, NME8, ODAD1, ODAD2, ODAD3, ODAD4, RSPH1, RSPH3, RSPH4A, RSPH9, SPAG1, TTC12, ZMYND10

Column: CGE-103-330-s002.docx-2-Gene_name
Caption: disease spectrum which can be accompanied by retinal, neurological, skeletal, and developmental abnormalities (Table **S1**)  Appendix S1 Supporting Information  Click here for additional data file
Genes (105): ADCY3, AHI1, AK7, AK8, ALMS1, ARF4, ARL13B, ARL3, ARL6, ASAP1, ATXN10, B9D1, B9D2, BBS1, BBS10, BBS12, BBS2, BBS4, BBS5, BBS7, BBS9, C2CD3, CBY1, CC2D2A, CCDC28B, CCDC39, CCDC40, CCP110, CDH23, CEP104, CEP135, CEP164, CEP83, CFAP100, CFAP410, CFAP418, CPAP, DNAAF11, DNAAF19, DRC1, HTR6, HTT, HYDIN, HYLS1, IFT122, IFT140, IFT172, IFT20, IFT27, IFT43, IFT46, IFT52, IFT54, IFT56, IFT57, IFT74, IFT80, IFT81, IFT88, INPP5E, INTU, INVS, IQCB1, KIF17, KIF19, KIF24, KIF27, KIF3A, KIF3B, KIF3C, KIF7, LCA5, LZTFL1, MAK, MAL, MAPRE1, MCHR1, MKKS, MKS1, MLF1, MNS1, MYO15A, MYO7A, NEK1, NEK2, ODAD1, PCARE, SAXO6, TCTN3, TEKT5, TMEM231, TNPO1, TRAPPC9, TTBK2, TTLL3, TUBA1A, TUBB2A, TUBE1, TUBGCP4, TULP1, TULP3, USH1G, VHL, WDR35, XPNPEP3

Column: CGE-103-330-s002.docx-2-Ensembl_Gene_ID
Caption: disease spectrum which can be accompanied by retinal, neurological, skeletal, and developmental abnormalities (Table **S1**)  Appendix S1 Supporting Information  Click here for additional data file
Genes (106): ADCY3, AHI1, AK7, AK8, ALMS1, ARF4, ARL13B, ARL3, ARL6, ASAP1, ATXN10, B9D1, B9D2, BBS1, BBS10, BBS12, BBS2, BBS4, BBS5, BBS7, BBS9, C2CD3, CBY1, CC2D2A, CCDC28B, CCDC40, CCP110, CDH23, CEP104, CEP131, CEP135, CEP164, CEP83, CFAP100, CFAP410, CFAP418, CPAP, DNAAF11, DNAAF19, DRC1, HTR6, HTT, HYDIN, HYLS1, IFT122, IFT140, IFT172, IFT20, IFT27, IFT43, IFT46, IFT52, IFT54, IFT56, IFT57, IFT70B, IFT74, IFT80, IFT81, IFT88, INPP5E, INTU, INVS, IQCB1, KIF17, KIF19, KIF24, KIF27, KIF3A, KIF3B, KIF3C, KIF7, LCA5, LZTFL1, MAK, MAL, MAPRE1, MCHR1, MKKS, MKS1, MLF1, MNS1, MYO15A, MYO7A, NEK1, NEK2, ODAD1, PCARE, SAXO6, TCTN3, TEKT5, TMEM231, TNPO1, TRAPPC9, TTBK2, TTLL3, TUBA1A, TUBB2A, TUBE1, TUBGCP4, TULP1, TULP3, USH1G, VHL, WDR35, XPNPEP3

Column: CGE-103-330-s002.docx-2-Gene_name_1
Caption: disease spectrum which can be accompanied by retinal, neurological, skeletal, and developmental abnormalities (Table **S1**)  Appendix S1 Supporting Information  Click here for additional data file
Genes (106): CEP250, CEP290, CEP41, CEP72, CEP89, CEP97, CLDN2, CNGA2, CNGA4, CNGB1, CRB3, CROCC, CTNNB1, DCDC2, DISC1, DNAAF1, DNAAF2, DNAAF3, DNAAF4, DNAH1, DNAH10, DNAH11, DNAH2, DNAH5, DNAH6, DNAI1, DNAI2, DNAI4, DNAL1, DNALI1, DPCD, DPYSL2, DRD1, DRD2, DRD5, DVL1, DYNC2H1, DYNLT1, EFHC1, EVC, EVC2, IFT38, JADE1, NEK4, NEK8, NGFR, NIN, NINL, NME5, NME7, NME8, NOTO, NPHP1, NPHP3, NPHP4, NUP214, NUP35, NUP37, NUP62, NUP93, OCRL, ODF2, OFD1, ORC1, PACRG, PAFAH1B1, PARD3, PARD6A, PCDH15, PCM1, PDE6D, PDZD7, PIBF1, PKD1, PKD1L1, PKD2, PKHD1, PLK1, POC1A, PTCH1, PTPDC1, RAB11A, RAB11FIP3, RAB17, RAB23, RAB3IP, RAB8A, TCTN2, TEKT4, TMEM216, TMEM67, TPPP2, TRAPPC10, TRIM32, TTC12, TTC29, TTC8, TTLL6, TUBA1C, TUBB2B, TUBGCP2, TUBGCP5, USH1C, VDAC3, WDR19, WHRN

Column: CGE-103-330-s002.docx-2-Ensembl_Gene_ID_1
Caption: disease spectrum which can be accompanied by retinal, neurological, skeletal, and developmental abnormalities (Table **S1**)  Appendix S1 Supporting Information  Click here for additional data file
Genes (105): CEP250, CEP290, CEP41, CEP72, CEP89, CEP97, CLDN2, CNGA2, CNGA4, CNGB1, CRB3, CROCC, CTNNB1, DCDC2, DISC1, DNAAF1, DNAAF2, DNAAF3, DNAAF4, DNAH1, DNAH10, DNAH11, DNAH2, DNAH5, DNAH6, DNAI1, DNAI2, DNAI4, DNAL1, DNALI1, DPCD, DPYSL2, DRD1, DRD2, DRD5, DVL1, DYNC2H1, DYNLT1, EFHC1, EVC, EVC2, IFT38, JADE1, NEK4, NEK8, NGFR, NIN, NINL, NME5, NME7, NME8, NOTO, NPHP1, NPHP3, NPHP4, NUP214, NUP35, NUP37, NUP62, NUP93, OCRL, ODF2, OFD1, ORC1, PACRG, PAFAH1B1, PARD3, PARD6A, PCDH15, PCM1, PDE6D, PDZD7, PIBF1, PKD1, PKD1L1, PKD2, PKHD1, PLK1, POC1A, PTCH1, PTPDC1, RAB11A, RAB11FIP3, RAB17, RAB23, RAB3IP, RAB8A, TCTN2, TEKT4, TMEM216, TMEM67, TPPP2, TRAPPC10, TRIM32, TTC12, TTC29, TTC8, TTLL6, TUBA1C, TUBB2B, TUBGCP2, USH1C, VDAC3, WDR19, WHRN

Column: CGE-103-330-s002.docx-2-Gene_name_2
Caption: disease spectrum which can be accompanied by retinal, neurological, skeletal, and developmental abnormalities (Table **S1**)  Appendix S1 Supporting Information  Click here for additional data file
Genes (105): ADGRV1, CEP20, DNAAF5, DRC4, DYNC2I1, EXOC3, EXOC4, EXOC5, EXOC6, EXOC6B, FAM161A, FBF1, FLNA, FOXJ1, FUZ, GLI1, GLI2, GLI3, GLIS2, GPR161, GSK3B, HAP1, HNF1B, HSPA8, HTR6, HTT, HYDIN, HYLS1, IFT122, IFT140, IFT172, IFT20, IFT22, IFT25, IFT27, IFT43, IFT46, IFT52, IFT57, IFT70A, IFT74, IFT80, IFT81, IFT88, INPP5E, POMK, RAN, RANBP1, RFX3, RILPL1, RILPL2, ROPN1L, RP1, RP2, RPGR, RPGRIP1, RPGRIP1L, RSPH1, RSPH3, RSPH4A, RSPH9, RTTN, SASS6, SCLT1, SDCCAG8, SHH, SLC47A2, SMO, SNAP25, SNX10, SPA17, SPAG16, SPAG17, SPAG6, SPATA7, SPEF2, SSNA1, SSTR3, STIL, STK36, STK38L, STOML3, STX3, SUFU, SYNE2, TBC1D30, TBC1D7, TCTN1, TEKT2, TMEM138, TMEM237, TOPORS, TRAPPC3, TRIP11, TTC21B, TTK, TTLL9, TUBA4A, TUBB3, TUBGCP3, TUBGCP6, ULK4, USH2A, WDPCP, ZNF423

Column: CGE-103-330-s002.docx-2-Ensembl_Gene_ID_2
Caption: disease spectrum which can be accompanied by retinal, neurological, skeletal, and developmental abnormalities (Table **S1**)  Appendix S1 Supporting Information  Click here for additional data file
Genes (103): ADGRV1, CEP20, DNAAF5, DRC4, DYNC2I1, EXOC3, EXOC4, EXOC5, EXOC6, EXOC6B, FAM161A, FBF1, FLNA, FOXJ1, FUZ, GLI1, GLI2, GLI3, GLIS2, GPR161, GSK3B, HAP1, HSPA8, HTR6, HTT, HYDIN, HYLS1, IFT122, IFT140, IFT172, IFT20, IFT22, IFT25, IFT27, IFT43, IFT46, IFT52, IFT57, IFT70A, IFT74, IFT80, IFT81, IFT88, INPP5E, POMK, RAN, RANBP1, RFX3, RILPL1, RILPL2, ROPN1L, RP1, RP2, RPGR, RPGRIP1, RPGRIP1L, RSPH1, RSPH3, RSPH4A, RSPH9, RTTN, SASS6, SCLT1, SDCCAG8, SEPTIN2, SEPTIN7, SHH, SLC47A2, SMO, SNAP25, SNX10, SPA17, SPAG16, SPAG17, SPAG6, SPATA7, SPEF2, SSNA1, STIL, STK36, STK38L, STOML3, STX3, SUFU, SYNE2, TBC1D30, TCTN1, TEKT2, TMEM138, TMEM237, TOPORS, TRAPPC3, TRIP11, TTC21B, TTK, TTLL9, TUBA4A, TUBGCP3, TUBGCP6, ULK4, USH2A, WDPCP, ZNF423

Column: CGE-103-330-s002.docx-3-Gene
Caption: disease spectrum which can be accompanied by retinal, neurological, skeletal, and developmental abnormalities (Table **S1**)  Appendix S1 Supporting Information  Click here for additional data file
Genes (5): BBS9, DNAH2, DNAH6, MYO15A, RTTN
